Gene lists read by software from the paper's tables and supplementary files (Rummagene). Names were converted to human gene symbols, whatever the organism studied; row order is not kept.

Genes (60): IGF1, PRKD3, SFRP4, MYCBP, PRICKLE2, WNT7A, IGF2, SDC2, PLAUR, LRP6, EPHB2, SHISA4, CUBN, DKK3, HDAC10, ILK, ACTG1, TGFB3, FZD2, MMP2, TGFB1, PRICKLE1, DKK2, CACNA2D3, RUNX2, SFRP2, CDKN2A, ENPP2, FGF18, CSNK2B, PIN1, TBXT, VCL, CCN4, VCAN, ANTXR1, TBL1X, PDGFRB, FZD9, FN1, PDGFD, SHISA2, AKT1, GAS1, FAS, VEGFC, CALD1, SNX9, FRZB, SIX1, NFKB1, NRP1, TWIST1, ISLR, TNFRSF9, TCF4, FST, TNIK, GOPC, MAPK9
Column: oncotarget-08-34236-s005.xls-up_Dis_vs_Normal-Unnamed_13
Caption: by using LncPath (Wnt) arrays. Among these detected RNAs, 116 Wnt-genes (70 up-regulated and **4**)

Genes (43): KRT14, ANGPTL4, CCNB1, SOX9, PTTG1, EN2, EFNB2, STRA6, PRKACG, NEK2, NHERF1, FZD10, CTNNBIP1, WNT11, CDK1, TSPAN12, IRX3, CD44, KRAS, PPP2R3A, WNT3, FOSL1, TNFRSF4, DLL1, HDAC1, MYC, KRT5, SFRP5, CXXC4, KLF5, CACYBP, SOX7, GJB6, DAAM1, GLI1, TNF, MDFIC, ARRB2, FGFR2, SOX2, WIF1, MAPK13, TJP1
Column: oncotarget-08-34236-s005.xls-down_Dis_vs_Normal-Unnamed_13
Caption: by using LncPath (Wnt) arrays. Among these detected RNAs, 116 Wnt-genes (70 up-regulated and **4**)

Genes (435): DIXDC1, PRKCI, TBL1X, TIAM1, FZD8, TJP1, FGF4, PPP2CA, RUNX2, SMAD2, LBH, KIF3A, FHIT, SKP1, SRF, SIRT1, CTLA4, DDX5, LEF1, SIX3, FZD2, WNT11, WNT3, SFRP5, ARRB2, PTEN, RHOA, FZD10, IGF2R, TGFB3, YWHAZ, SMAD9, KRT14, SUFU, CXCL1, SIX1, CTNNBIP1, PPA1, TWIST1, NHERF1, TNFRSF11A, RYK, FZD9, HSPA5, FZD5, CSNK1G2, FGF18, GLI2, VCL, PTGS2, TLE4, SMARCA4, SNAI1, HGF, TGFB1, MAGI3, PRKCG, SIAH1, FASLG, DLG2, DKK2, FAS, WNT8A, SNX9, BGLAP, DAAM1, POU5F1, CSNK1E, PPP2R2B, FST, PAF1, MMP9, CDK8, NRCAM, PPM1J, CHD8, GJA1, NFKB1, FZD6, SOX17, MYC, CDH1, PSMA6, CDX1, ABCB1, GBX2, TCF4, AHR, PYGO2, FOXN1, KRT18, PPM1B, CCND3, PTPA, FGF7, CCN1, GOPC, ENPP2, MSL1, SPP1, PPM1A, NRP1, WNT6, FZD7, CUL2, PRKCD, CSNK1G3, RUVBL1, INVS, STRA6, ZIC2, MYCBP, RPS6KA3, RHOU, CCN5, HDAC7, KREMEN1, CTNNB1, SMURF1, TLE1, PPP2R3A, PIAS4, TNKS, DKK1, CACNA2D3, SOX4, BCL9, SHISA3, HDAC1, NKD1, CSNK1A1, TGFBR2, NTRK2, LRP6, AR, SHISA2, BTG3, GAST, CCN4, MAP3K7, GREM1, PPM1K, NONO, FZD3, IGFBP4, PRICKLE1, PRICKLE3, TNIK, FGF9, NLK, SOX7, NFATC1, NEK2, PDGFD, CDKN1A, GJA5, ETS2, EGR1, WNT9A, ANGPTL4, WNT16, VEGFC, EDN1, FRAT2, IGF1R, BSG, JAG1, WNT5B, AGGF1, ANTXR1, EP300, FOXO4, SHISA4, WIF1, FYN, AXIN2, DAB2, PDGFC, DLL4, RPS6KB1, ATF2, GLI1, KRT8, KLHL12, MMP3, PDGFA, WNT5A, WLS, KLF5, PPM1L, PORCN, MAEA, RSPO2, FZD4, CCND2, SRC, L1CAM, YWHAQ, HDAC8, PRKCB, FZD1, ALYREF, WNT2B, TNFRSF11B, FN1, ASCL1, HDAC10, POSTN, SMAD6, CCNB1, DLG3, PRICKLE4, SENP2, TNF, FRZB, CUBN, HDAC3, RUVBL2, INHBB, EDA, VHL, NOS2, GJB6, ABL1, SKP2, SOST, ID2, PTK2B, RSPO1, TEP1, TBX1, CSNK1G1, OVOL1, TNFRSF19, PRKCZ, PPP2R5A, DACT1, MAP3K20, RARG, DLG1, ADAM10, GDNF, VANGL2, KRAS, PSEN2, CLDN7, TLE5, LRP5, SOX2, PIK3CG, MACF1, SOX9, APCDD1, TSPAN12, SFRP2, PDCL, HRAS, CDKN2A, PRKACA, WNT10A, CDK1, MYCN, DVL1, SMO, IRS1, EMP1, SNW1, IL32, JUN, IFNG, HNF1A, CTBP1, TCF7, MMP7, GSK3B, F2R, CSNK2B, FGFR1, MITF, SOS2, APC2, HDAC6, TLE6, IL6, SFRP4, ISLR, GRB2, PRKCA, MAP4K2, MAPK11, KLF4, RANBP3, PTTG1, SFRP1, WNT4, TNFRSF9, WNT7A, GAP43, SHC1, SMAD1, MAPK8, VCAN, FOSL1, PRKCH, CCND1, PPARD, CREBBP, PIK3CA, TGFBR3, DLL3, PPM1D, NKD2, VEGFA, CAV1, MMP2, MUC2, FOXO1, TGFBRAP1, HDAC11, SDC2, LDLR, WNT1, LRP1, TLE3, PIN1, HMGN1, HBP1, MAPK14, KREMEN2, FER, MAPK7, TNFRSF4, SP5, BTRC, PLPP3, GSK3A, DLK1, CBY1, ACTG1, CACYBP, SMAD5, IBSP, PRKAR1A, PYGO1, CXXC4, BMP4, DVL2, MAPK13, MARK2, CEBPD, PXN, RHOB, FRAT1, PIK3CB, CXCR2, CSNK2A2, IRX3, RAB14, BIRC5, RBPJ, INS, NCSTN, CD44, KRT5, DVL3, SIN3A, SMURF2, HDAC2, GIPC2, DLG4, CCN2, MAP2K1, TBXT, MESD, PPM1G, GLI3, PTCH1, ILK, CALD1, PDGFRB, NFKB2, IGF2, EFNB2, IGF1, IL6R, CDON, EGFR, DLG5, MED12, MAPK6, DKK3, PLAUR, PRKACG, MAPK1, PDGFRA, EN2, FOXO3, PROP1, CSNK2A1, PRKD3, ISL1, GAS1, PSEN1, HDAC5, UBXN1, WNT3A, SMAD3, APC, TCF7L2, LGR4, WNT7B, CUL3, MDFIC, CDC73, WNT2, SOS1, EPHB2, TCF7L1, AKT1, CTBP2, FGFR2, CD40, PPP2R1A, DLL1, FBXW4, TLE2, EFNB1, TGFBR1, PRICKLE2, ARRB1, CSNK1D, SMAD4, NKX2-2, FBXW11, MAPK9
Column: oncotarget-08-34236-s003.xls-All_Targets_Value_-_Codings-Unnamed_33

Paper: PMC5470963
